Gene lists read by software from the paper's tables and supplementary files (Rummagene). Names were converted to human gene symbols, whatever the organism studied; row order is not kept.

Genes (115): FN1 SYT6 ETV1 TTLL7 RORB EDNRB RTN1 PRSS12 UGT8 TF SLAIN1 SYT1 SLCO1C1 AQP4 CNDP1 NR4A2 CNP CCL4 MOBP IL1B RASGRF2 VSNL1 SLC4A4 LCP1 GABRB2 CD53 RYR3 GAD1 RGS5 NECTIN3 CD74 ENPP2 SCG2 GLRA3 SLC1A2 ETNPPL GABRA1 SCN2A TULP4 PRR16 LHFPL2 SLC44A1 CX3CR1 PLEK CARTPT PIP4K2A NTNG2 PLP1 B3GNT5 CLEC7A ALDOC ACVR1C C3 HLA-DRA CLDND1 CCL4L1 PCLO CAVIN2 LAMP5 CLU PCP4 HTR2C DCN NXPH4 THSD7A GPR37L1 TM4SF1 TOX CD83 RPRM MBP FEZF2 UCHL1 SULF2 TMEM144 ATP1B2 ERMN OPALIN KCNK2 FOXP2 TNR GRIK4 ABCG2 CNTN1 SNAP25 ADRA2A MSR1 NET1 HAVCR2 OPRK1 STMN2 DIO2 TLE4 CARMIL1 CPE C3AR1 QDPR F3 CUX2 GJA1 APOLD1 GPR183 CNR1 ADGRV1 SYNPR CH25H NXPH3 SLC24A2 SEPTIN4 RELN RXFP1 SCD ANLN OLR1 PDGFRA
Column: 13195_2019_524_MOESM1_ESM.docx-0-Table_S1_118_Cell_type_markers_for_Hicat_Gene_Marker_1
Caption: This method proposed by Taasic et al. [**1**]  Table S1. 118 cell type markers for Hicat Gene Marker. Table S2. Cell type markers. Table S3. Cerebral cortex layer-specific markers. Table S4. Distribution of nuclei per subject using CGS. Table S5. Distribution of nuclei per subject using Hicat Marker Gene. Table S6. Distribution of nuclei per subject using Consensus Gene Set. Table S7. Number of cells for Sample1 and Sample2 in each cluster using imputed Consensus Gene Set data. Table S8. DAM markers significantly associated with pseudo-time. Figure S1. Single nuclei after extraction from sample1. Figure S2. DotPlot depicting the expression of marker genes selected from the literature (see Table S2 and Table S3) on Classic Gene Set data. Figure S3. Hicat Gene Markers Dimensional Reduction approach. Figure S4. DotPlot depicting the expression of marker genes. Figure S5. Coincidence analysis between Consensus Gene Set and its gene expression imputed counterpart. Figure S6. Coincidence analysis between Classic Gene Set and its Consensus Gene Set. Figure S7. Entropy data. Figure S8. Multi-modal distributions of unique molecular identifier (UMI) per nuclei. (DOCX 4806 kb)

Genes (38): MBP TF SCN2A SLC1A2 TNR LHFPL2 C3AR1 ABCG2 GABRA1 FN1 CLEC7A CD74 RTN1 UGT8 SNAP25 PDGFRA STMN2 VSNL1 EDNRB ERMN CX3CR1 GABRB2 GJA1 MOBP CNR1 TM4SF1 ENPP2 UCHL1 CNDP1 CAVIN2 GAD1 SCD LCP1 NET1 ETNPPL F3 SYT1 PLP1
Column: 13195_2019_524_MOESM1_ESM.docx-1-Table_S2_Cell-type_markers_1

Genes (30): OPRK1 RASGRF2 FEZF2 PCP4 GLRA3 NXPH3 SYT6 TLE4 NECTIN3 GRIK4 KCNK2 HTR2C CARTPT FOXP2 CUX2 PRSS12 ETV1 RPRM THSD7A ADRA2A PRR16 LAMP5 RXFP1 TOX ACVR1C NR4A2 NTNG2 SULF2 NXPH4 RORB
Column: 13195_2019_524_MOESM1_ESM.docx-2-Table_S3_Cerebral_cortex_layer-specific_markers_1

Genes (92): PTCHD1 MAMDC2 LGMN RPLP0 BRI3BP RFTN1 EGLN3 IGF1 TOX2 NRP1 SCPEP1 NPM1 RPS8 IFI44 FLT1 GPR34 FAM20C RPS14 MAF PLEKHH2 CD83 RNASET2 RAMP1 CTSA RPL4 RPL18 RPL3 CXCL14 LDHA RPS28 CD74 RPS19 SERPINE2 RPL37A CD84 PLBD2 EEF1A1 EEF1B2 RHOB SAMD4A CREG1 HLA-A APOE TMEM163 COX4I1 SULF2 P2RY13 DPYS PPT1 RPLP2 RPL5 DHRS3 B2M RPL10A RPL22 SH3PXD2B MYO1E RPS25 SDF4 GAS2L3 RPL37 FAU SPP1 CSF2RA GLUL RPL7 ATP6V0E1 RPS4X BHLHE40 DPP7 CREB3L2 SHISA5 RPL14 CD164 RPS3 RPL11 PEA15 TPI1 CTSS ANXA5 RPLP1 ITGAX DKK2 TTYH2 KIAA1217 SCD PGAM1 TXNIP HINT1 PRDX1 GHR LDLRAD3
Column: 13195_2019_524_MOESM1_ESM.docx-7-Table_S8_DAM_markers_significantly_associated_with_pseudo-time

Paper: PMC6689177
